Paper: PMC3622056
Gene lists read by software from the paper's tables and supplementary files (Rummagene). Names were converted to human gene symbols, whatever the organism studied; row order is not kept.

Column: fneur-04-00034.nxml--Gene
Caption: by involuntary muscle contractions, resulting in twisting and repetitive movements and abnormal postures (Fahn, **1**)  Molecular classification of “DYT” dystonia syndromesTOR1A–TUBB4aTHAP1CIZ1ANO3GNALGCH1THSGCEATP1A3PRKRAMR1SLC2A1PRRT2TAF1
Genes (14): ANO3, ATP1A3, CIZ1, GCH1, GNAL, MR1, PRKRA, PRRT2, SGCE, SLC2A1, TAF1, TH, THAP1, TOR1A
